Paper: PMC10713875 (part 3 of 6)
Source: Rummagene, which extracts columns of genes from supplementary tables. Genes are given as human symbols even where the study used another organism, and not in the table's order.

Column: CTM2-13-e1503-s003.xlsx-CD4effector_PDDMvsH-Unnamed_0
Caption: and PDDM, we investigated the DEGs for each cell type (Figure 2A and Tables **S3**)  Supporting information  Click here for additional data file
Genes (2306): AAK1 AASDHPPT ABCE1 ABCF1 ABHD14B ABI1 ABRACL ABTB1 ACAA2 ACADM ACAP2 ACBD3 ACIN1 ACLY ACSL6 ACTB ACTG1 ACTN4 ACTR2 ACTR3 ACTR6 ADAM10 ADAR ADARB1 ADCY7 ADD1 ADD3 ADH5 ADNP ADSL ADSS2 AEBP2 AFTPH AGFG1 AGGF1 AGL AGPAT3 AHCTF1 AHCYL1 AHNAK AHR AHSA1 AIDA AIMP1 AKAP11 AKAP13 AKAP17A AKAP7 AKAP9 AKIRIN1 AKIRIN2 AKT3 ALDH9A1 ALOX5AP AMMECR1 ANAPC11 ANK3 ANKFY1 ANKHD1 ANKIB1 ANKLE2 ANKRD13A ANKRD17 ANP32A ANP32E ANTKMT ANTXR2 ANXA1 ANXA2 ANXA5 ANXA6 AP1S2 AP2B1 AP2S1 AP3B1 AP5M1 APBB1IP APC API5 APLP2 APOBEC3C APOBEC3G APOL3 APOL6 APPL1 APRT ARAP2 ARCN1 ARF3 ARF4 ARF5 ARFGAP3 ARFGEF1 ARGLU1 ARHGAP25 ARHGAP30 ARHGDIB ARHGEF18 ARHGEF2 ARHGEF3 ARHGEF6 ARID1A ARID4A ARID4B ARID5A ARK2N ARL1 ARL14EP ARL3 ARL5A ARL6IP1 ARL6IP5 ARL8B ARLN ARPC1B ARPC3 ARPC4 ARPC5 ARPC5L ARPP19 ARRDC2 ASAP1 ASCC3 ASF1A ASH1L ASXL1 ASXL2 ATAD2B ATE1 ATF7IP ATG3 ATL3 ATM ATMIN ATP11B ATP13A3 ATP1B3 ATP2A2 ATP2B1 ATP2B4 ATP5F1A ATP5F1B ATP5IF1 ATP5MC2 ATP5MC3 ATP5ME ATP5PB ATP5PD ATP5PF ATP6AP2 ATP6V0C ATP6V0E1 ATP6V1D ATP6V1E1 ATP6V1F ATP8B2 ATPAF1 ATR ATRAID ATRX ATXN7 ATXN7L3 ATXN7L3B AURKAIP1 AZIN1 B2M BACC1 BAG1 BAG5 BANF1 BAZ1B BCL10 BCL11B BCL2 BCL9L BCLAF1 BDP1 BECN1 BICD2 BICDL1 BICRAL BID BIN1 BIRC3 BIRC6 BLOC1S1 BLOC1S4 BLOC1S5 BLOC1S6 BLTP1 BMI1 BMS1 BNIP2 BOD1L1 BORCS5 BPTF BRD1 BRD10 BRD2 BRD7 BROX BST2 BTBD7 BTF3L4 BTG1 BTG2 BTN2A1 BTN3A3 BZW1 C12orf75 C14orf119 C18orf32 C19orf53 C1D C1GALT1 C1QBP C1orf162 C1orf56 C21orf91 C6orf62 C6orf89 CAB39 CALCOCO2 CALHM2 CALM1 CALM2 CAMLG CAND1 CANX CAPN2 CAPN7 CAPRIN1 CAPZA1 CAPZA2 CARD11 CARD16 CARD8 CASC3 CASD1 CASK CASP4 CASP8AP2 CAST CBL CBX1 CBX3 CBX5 CCDC107 CCDC186 CCDC25 CCDC47 CCDC6 CCDC66 CCDC82 CCDC85B CCDC88C CCDC90B CCDC91 CCND2 CCND3 CCNK CCNL1 CCPG1 CCR7 CCSER2 CCT3 CCT4 CCT5 CCT6A CCZ1 CD164 CD2 CD200R1 CD226 CD28 CD2AP CD320 CD37 CD3D CD3G CD4 CD44 CD46 CD48 CD52 CD55 CD58 CD63 CD69 CD7 CD74 CD82 CD84 CD96 CDC25B CDC26 CDC27 CDC40 CDC42 CDC42EP3 CDC42SE1 CDC42SE2 CDC50A CDC5L CDC73 CDK12 CDK2AP2 CDK5RAP2 CDK6 CDKN2D CDR2 CDV3 CEBPB CEBPD CEBPZ CELF2 CEMIP2 CENPB CENPC CENPK CEP135 CEP164 CEP290 CEP350 CEP57 CERT1 CFAP298 CFAP97 CFDP1 CFH CGAS CGGBP1 CHCHD1 CHCHD10 CHCHD2 CHCHD7 CHD1 CHD2 CHD3 CHD4 CHD6 CHD8 CHD9 CHKB CHMP2A CHMP2B CHMP3 CHMP4A CHMP4B CHMP5 CHORDC1 CHTOP CHURC1 CIAO1 CIAO2A CIAO2B CIB1 CIRBP CISD1 CISH CKLF CLCN3 CLEC2B CLIC1 CLINT1 CLIP1 CLN3 CLN5 CLOCK CLSTN1 CLTA CLTC CMC1 CMC2 CMPK1 CNBP CNIH4 CNN2 CNOT4 CNPY2 CNST CNTRL COA4 COA6 COA8 COG2 COG5 COMMD1 COMMD4 COMMD6 COMMD8 COPA COPB1 COPB2 COPE COPS3 COPS5 CORO1A CORO1B COX11 COX16 COX20 COX7A2L COX7B COX8A COXFA4 CPNE3 CPSF2 CRBN CRCP CREB1 CREB3L2 CREBBP CREBL2 CREM CRIP1 CRIPT CRYBG1 CS CSDE1 CSGALNACT2 CSNK1A1 CSNK1G1 CSNK1G3 CSNK2A2 CSRNP1 CSTB CTCF CTDSP2 CTDSPL2 CTR9 CTSB CTSC CTSS CTSW CUL1 CUL3 CWC15 CWC22 CXCR3 CXCR4 CYB561 CYB5A CYFIP2 CYLD CYSLTR1 CYTIP CZIB DAD1 DARS1 DAXX DAZAP2 DBI DCAF7 DCAF8 DCK DCP2 DCTN1 DCTN3 DCUN1D1 DCUN1D5 DDIT4 DDT DDX23 DDX24 DDX39B DDX3Y DDX42 DDX46 DDX50 DDX60 DECR1 DEK DENND2D DENND4A DENR DESI1 DGKA DHX29 DHX36 DHX38 DHX9 DIAPH1 DIDO1 DKC1 DMAC1 DMTF1 DNAJA1 DNAJA2 DNAJB1 DNAJB11 DNAJB14 DNAJC1 DNAJC10 DNAJC15 DNAJC19 DNAJC21 DNAJC24 DNAJC8 DNAJC9 DNMT1 DOCK10 DOCK11 DOCK2 DOCK8 DOCK9 DOK2 DPH3 DPM1 DPP4 DPY30 DR1 DRAP1 DSTN DTX3L DUS1L DUSP1 DUSP16 DUSP2 DUT DYNC1H1 DYNC1I2 DYNLL1 DYNLL2 DYNLRB1 DYNLT1 DYNLT3 DYRK1A DYRK2 EBAG9 EBPL ECHS1 ECI2 EDEM1 EDEM3 EEA1 EEF1A1 EEF1B2 EEF1D EEF1E1 EEF1G EEIG1 EFCAB14 EFHD2 EFR3A EGLN1 EGLN2 EHD1 EHMT1 EID1 EIF1AX EIF1B EIF2AK1 EIF2AK2 EIF2S1 EIF2S2 EIF2S3 EIF3A EIF3E EIF3K EIF3L EIF3M EIF4A1 EIF4A2 EIF4B EIF4E3 EIF4EBP2 EIF4G1 EIF4G2 EIF5B ELK3 ELK4 ELOA ELOB EMB EMC2 EMC6 EMC7 EMP3 ENO1 ENY2 EP300 EP400 EPB41 EPC2 EPM2AIP1 EPRS1 EPS15 EPSTI1 ERAP1 ERAP2 ERBIN ERCC5 ERCC6L2 ERGIC2 ERH ERICH1 ERLEC1 ERO1A ERP29 ERVK3-1 ESCO1 ESD ESYT1 ETFB ETFRF1 ETNK1 EVI2A EVI2B EVL EXOC1 EXOC5 EZR FAM107B FAM120A FAM120AOS FAM133B FAM13B FAM162A FAM174C FAM199X FAM204A FAM217B FAM50A FAM53B FAM76B FAM78A FAS FBL FBXL16 FBXL3 FBXL5 FBXO32 FBXO34 FBXW11 FBXW7 FEM1B FERMT3 FGFR1OP2 FGL2 FIBP FIP1L1 FIS1 FKBP2 FKBP3 FKBP5 FLI1 FLNA FLOT2 FLT3LG FMC1 FMR1 FNBP1 FNBP4 FNDC3A FNIP1 FNTA FOS FOSB FOXJ3 FRY FRYL FSAF1 FTH1 FUBP1 FUS FUT7 FXR1 FXYD1 FXYD5 FYB1 FYRD1 FYTTD1 G3BP1 GABARAP GABARAPL2 GADD45GIP1 GANAB GAPDH GATA3 GATAD2A GBP1 GBP2 GBP3 GBP4 GBP5 GCLM GCSAM GET3 GHITM GIGYF2 GIMAP1 GIMAP2 GIMAP4 GIMAP5 GIMAP6 GIMAP7 GIMAP8 GIT2 GLG1 GLIPR1 GLIPR2 GLOD4 GLRX GLRX5 GLS GLYR1 GMCL1 GMFG GMPR2 GMPS GNA13 GNAQ GNAS GNB1 GNB2 GNG10 GNG2 GNG5 GNL3L GNLY GOLGA2 GOLGA3 GOLGA4 GOLGB1 GOLM2 GOLPH3 GON4L GOPC GPALPP1 GPATCH11 GPATCH2 GPR174 GPR183 GPRIN3 GPS2 GPSM3 GRAMD1A GRB2 GRHPR GRIPAP1 GSDMD GSK3B GSPT1 GSTO1 GTF2A2 GTF2F2 GTF2I GTF3A GTPBP8 GUK1 H1-2 H1-3 H1-4 H2AC20 H2AC6 H2AZ1 H2AZ2 H3-3A H3-3B H3C4 H4C3 HADHA HAUS6 HAX1 HBB HCFC1 HCLS1 HDAC2 HDGF HDLBP HEATR5B HECA HECTD4 HELB HELZ HERC1 HERC5 HERPUD1 HEXD HIKESHI HINT1 HIPK2 HIPK3 HIVEP2 HK1 HLA-C HLA-DPB1 HLA-DQB1 HLA-F HMGN4 HMOX2 HNRNPA2B1 HNRNPA3 HNRNPAB HNRNPC HNRNPD HNRNPDL HNRNPF HNRNPH1 HNRNPH3 HNRNPM HNRNPR HNRNPU HNRNPUL2 HOOK3 HOPX HOXB2 HP1BP3 HPF1 HSD17B11 HSP90AA1 HSP90AB1 HSP90B1 HSPA1A HSPA4 HSPA8 HSPA9 HSPD1 HSPE1 HSPH1 HTATSF1 HTT HUWE1 IARS2 ICAM2 ICE1 ICOS ID2 IER3IP1 IER5 IFI16 IFI27L2 IFI44L IFIH1 IFITM1 IFNAR1 IFNAR2 IGBP1 IGF2R IGFLR1 IK IKBKB IKBKE IKZF3 IL10RA IL10RB IL17RA IL27RA IL2RB IL2RG IL6R IL7R ILF3 ILK ILRUN INIP INO80 INO80D INPP4B IP6K1 IPCEF1 IPO7 IQGAP1 IQGAP2 IRF2 IRF2BP2 IRF9 ISCA2 ISCU ISG15 ISY1 ITGA4 ITGA6 ITGAL ITGB1 ITGB1BP1 ITGB2 ITM2B ITPR1 ITPR2 ITSN2 IVNS1ABP IWS1 JADE1 JADE2 JAGN1 JAK1 JPT1 JTB JUN JUNB JUND KARS1 KAT2B KAT6A KAT6B KCNAB2 KDM2A KDM3A KDM4C KDM5A KDM5B KGD4 KHDRBS1 KIAA0040 KIAA0586 KIAA1143 KIDINS220 KIF20B KIF21A KIF2A KIF5B KLC1 KLF12 KLF13 KLF2 KLF6 KLF9 KLRG1 KLRK1 KMT2A KMT2C KMT2E KMT5B KPNA4 KPNB1 KRABD5 KRAS KRCC1 KRR1 KRT10 KRTCAP2 KTN1 LAMP2 LAMTOR2 LAMTOR4 LAMTOR5 LAPTM5 LARP1 LARS1 LASP1 LATS1 LBH LBR LCP1 LCP2 LENG8 LEO1 LEPROTL1 LFNG LGALS1 LGALS3 LIMD2 LIME1 LIN7C LITAF LIX1L LMAN1 LMAN2 LMBRD1 LNPEP LNPK LONP2 LPAR6 LPGAT1 LPIN2 LPP LRBA LRCH3 LRIF1 LRP10 LRPAP1 LRPPRC LRRC75A LRRC8C LRRFIP1 LRRFIP2 LSM10 LSM14A LSM4 LSM6 LSM8 LSP1 LTB LTN1 LTV1 LUC7L2 LUC7L3 LUZP1 LY75 LYAR LYRM7 LYSMD2 LYST LYZ LZIC M6PR MACF1 MAF MAGOH MAL MALT1 MAN1A2 MAN2A1 MAN2B1 MANF MAP1LC3B MAP2K1 MAP2K2 MAP3K1 MAP3K12 MAP3K2 MAP3K4 MAP3K5 MAP4 MAP4K4 MAPK1 MAPK9 MAPKAP1 MAPRE1 MAPRE2 MARCHF7 MARF1 MARK2 MAT2A MAT2B MAX MBD2 MBNL1 MBNL2 MBP MCFD2 MCL1 MCM3AP MCMBP MCPH1 MCTS1 MDFIC MDH1 MDM2 MDN1 MECP2 MED1 MED11 MED13 MED13L MED17 MED28 MED4 MESD METTL23 METTL9 MEX3C MFAP1 MFHAS1 MGA MGAT4A MGAT5 MGST3 MIA2 MIA3 MIB1 MICOS10 MICOS13 MID1IP1 MIDEAS MIER1 MIF MINK1 MIS18BP1 MITD1 MKLN1 MKRN1 MLEC MLLT10 MMP24OS MOB1A MOB3A MOB4 MORC2 MORC3 MPC2 MPHOSPH10 MPHOSPH8 MPLKIP MPRIP MR1 MRFAP1 MRFAP1L1 MRPL11 MRPL14 MRPL17 MRPL18 MRPL32 MRPL33 MRPL34 MRPL35 MRPL36 MRPL38 MRPL40 MRPL41 MRPL50 MRPL51 MRPL57 MRPL9 MRPS10 MRPS11 MRPS12 MRPS14 MRPS23 MRPS24 MRPS26 MRPS28 MRPS33 MRPS34 MRPS6 MRPS9 MSH3 MSL1 MSL2 MSN MT-ATP6 MT-CO2 MT-CO3 MT-CYB MT-ND1 MT-ND2 MT-ND3 MT-ND5 MT-ND6 MTDH MTHFS MTLN MTPN MTRFR MYCBP MYCBP2 MYD88 MYDGF MYH9 MYL12A MYL12B MYL6 MYLIP MYO1G MYO5A MYO9A MYSM1 N4BP1 NAA35 NAA50 NACA NAE1 NAGK NAP1L1 NAPG NARS1 NASP NBDY NBEAL1 NBN NBR1 NCBP2AS2 NCBP3 NCF1 NCK1 NCKAP1L NCOA2 NCOA4 NCOA7 NCOR1 NCOR2 NDRG1 NDUFA10 NDUFA11 NDUFA12 NDUFA13 NDUFA2 NDUFA3 NDUFA6 NDUFA7 NDUFA8 NDUFAB1 NDUFAF8 NDUFB10 NDUFB11 NDUFB2 NDUFB3 NDUFB4 NDUFB5 NDUFB7 NDUFB8 NDUFC1 NDUFC2 NDUFS1 NDUFS4 NDUFS6 NDUFV2 NECAP2 NEDD8 NEDD9 NEK7 NFATC2 NFKB1 NFKBIA NFKBIZ NFYB NGRN NHERF1 NHSL2 NIBAN1 NIFK NIN NIPAL3 NIPBL NKAP NKG7 NLRC3 NLRC5 NME2 NMI NMRK1 NNT NOC3L NOL12 NOL7 NOL8 NOM1 NONO NOP10 NOP14 NOP53 NOPCHAP1 NPAT NPC2 NPEPPS NPHP3 NPM1 NR3C1 NR4A2 NRBF2 NRDC NSD1 NSD3 NSF NSL1 NT5DC1 NUCKS1 NUCLEOLIN NUDC NUDCD2 NUDT1 NUDT16L1 NUDT21 NUDT3 NUDT5 NUFIP2 NUMA1 NUMB NUP153 NUP42 NUP50 NUP98 NUS1 OAS2 OAZ1 OCIAD1 OCIAD2 OGDH OPA1 OPTN ORAI1 ORMDL2 OSBPL8 OSTC OSTF1 OSTM1 OTUD4 OXSR1 P2RY10 PA2G4 PABPC1 PAFAH1B1 PAG1 PAGR1 PAIP2 PAK2 PANK3 PAPOLA PARK7 PARP1 PARP14 PARP4 PATJ PAXBP1 PBDC1 PBRM1 PBXIP1 PCBP1 PCBP2 PCID2 PCM1 PCMT1 PCMTD1 PCNA PCNP PCNX1 PCSK7 PDAP1 PDCD10 PDCD4 PDCD5 PDCD6 PDCD7 PDE12 PDE4B PDE4D PDE4DIP PDE7A PDHA1 PDHB PDIA3 PDIA6 PDK3 PDS5A PDS5B PEBP1 PER1 PEX26 PFDN6 PFN1 PGGHG PGGT1B PGP PGRMC2 PHACTR2 PHAX PHB1 PHF1 PHF10 PHF11 PHF14 PHF3 PHF6 PHPT1 PIBF1 PICALM PIGBOS1 PIH1D1 PIK3CA PIK3IP1 PIM2 PIN4 PIP4K2A PITPNB PJA2 PKN2 PLAAT4 PLCG2 PLCL2 PLEK PLEKHA2 PLEKHA3 PLEKHF2 PLEKHG3 PLEKHO1 PLIN2 PLK3 PLP2 PLPBP PLSCR3 PMVK PNISR PNP PNPLA2 PNRC1 PNRC2 POGK POLD4 POLE4 POLR1D POLR1H POLR2A POLR2B POLR2F POLR2G POLR2J POLR2J3 POLR3K POP5 PPA1 PPDPF PPIB PPID PPIG PPIL4 PPIP5K2 PPM1G PPM1K PPP1R10 PPP1R12A PPP1R15B PPP1R18 PPP1R9B PPP2CA PPP2R2A PPP2R5A PPP2R5E PPP3CA PPP3R1 PPP4R2 PPP4R3B PPP6R1 PPTC7 PRDM1 PRDX1 PRDX2 PRDX3 PRDX5 PREPL PREX1 PRKACB PRKAG2 PRKAR1A PRKDC PRORP PRP4K PRPF40A PRPF6 PRPF8 PRR12 PRR14L PRRC2B PRRC2C PSAP PSD4 PSENEN PSIP1 PSMA1 PSMA2 PSMA4 PSMA5 PSMA6 PSMA7 PSMB1 PSMB10 PSMB2 PSMB4 PSMB6 PSMB7 PSMB8 PSMB9 PSMC4 PSMC5 PSMD12 PSMD14 PSMD2 PSMD4 PSMD7 PSMD9 PSME2 PSMG2 PSPC1 PTAR1 PTBP3 PTEN PTGES3 PTGR3 PTMA PTP4A2 PTPN1 PTPN11 PTPRC PTTG1IP PUM1 PUM2 PUM3 PURA PWWP2A PYCARD PYHIN1 PYROXD1 QKI R3HDM1 R3HDM2 R3HDM4 RAB10 RAB11A RAB11FIP1 RAB14 RAB18 RAB1B RAB21 RAB22A RAB27A RAB29 RAB2A RAB3GAP2 RAB4B RAB5B RAB5IF RAB6A RAB8A RAB8B RABAC1 RABEP1 RAC2 RAD21 RAD23B RAD50 RALA RALBP1 RAN RANBP2 RANBP6 RANBP9 RAP1A RAP2B RAPGEF1 RAPGEF6 RARS1 RASA3 RASGRP1 RASSF2 RASSF3 RASSF5 RB1CC1 RBBP4 RBCK1 RBIS RBL2 RBM12 RBM17 RBM26 RBM27 RBM28 RBM3 RBM33 RBM38 RBM4 RBMX2 RBX1 RC3H1 RC3H2 RCAN3 RCBTB2 RCOR3 RECQL REEP3 REEP5 RER1 RESF1 REST REV3L RFC1 RFLNB RGS1 RGS19 RHEB RHOA RIF1 RIGI RILPL2 RIOK3 RIPK1 RIPOR2 RLIM RMP64 RNASEH1 RNASEH2B RNASEH2C RNASEK RNASET2 RNF168 RNF169 RNF20 RNF213 RNF38 RNF4 RNF6 RNF7 RO60 ROCK1 ROCK2 RPA1 RPA2 RPA3 RPAIN RPAP2 RPF1 RPL10 RPL10A RPL11 RPL12 RPL13 RPL13A RPL15 RPL17 RPL18 RPL19 RPL21 RPL22 RPL23 RPL23A RPL24 RPL26 RPL27 RPL27A RPL28 RPL29 RPL3 RPL31 RPL32 RPL34 RPL35 RPL36 RPL36A RPL36AL RPL37 RPL37A RPL39 RPL4 RPL5 RPL7 RPL7A RPL7L1 RPL8 RPL9 RPLP0 RPLP1 RPLP2 RPP21 RPP38 RPS10 RPS11 RPS12 RPS14 RPS16 RPS17 RPS18 RPS19 RPS19BP1 RPS2 RPS20 RPS23 RPS24 RPS26 RPS27A RPS27L RPS28 RPS3 RPS3A RPS4X RPS5 RPS6 RPS6KA3 RPS6KB1 RPS7 RPS8 RPS9 RPSA RRP1B RRP36 RSBN1 RSBN1L RSF1 RSL24D1 RSRC1 RSRC2 RTCB RTF2 RTN3 RTRAF RUFY1 RUNX2 RUVBL1 RWDD1 RWDD3 RYBP S100A10 S100A11 S100A4 S100A6 S100A8 S100A9 S1PR1 S1PR4 SACS SAMD1 SAMD9 SAMD9L SAMHD1 SARAF SARNP SBNO1 SC5D SCAF11 SCFD1 SCLT1 SCML4 SCOC SCP2 SDF2 SDF2L1 SDF4 SDHB SDHD SEC11A SEC11C SEC13 SEC22B SEC31A SEC61A1 SEC61B SECISBP2L SEL1L SELENOF SELENOH SELENOM SELENOT SELENOW SELPLG SEM1 SENP6 SENP7 SEPHS2 SEPTIN1 SEPTIN11 SEPTIN2 SEPTIN6 SEPTIN7 SEPTIN9 SERBP1 SERF2 SERINC1 SERINC3 SERP1 SERPINB1 SERPINB9 SESN3 SET SETD2 SETDB2 SETX SF1 SF3A2 SF3B1 SF3B3 SF3B5 SF3B6 SFT2D1 SFT2D2 SH2D1A SH3BGRL SH3BGRL3 SH3BP5 SH3GLB1 SH3KBP1 SHFL SHISA5 SHLD2 SHOC2 SHPRH SIK3 SIKE1 SIN3A SIRAL2 SIRT1 SIT1 SIVA1 SKA2 SKAP1 SKIC3 SKP1 SLAIN2 SLAMF1 SLC16A7 SLC25A11 SLC25A24 SLC2A3 SLC30A7 SLC33A1 SLC38A1 SLC39A10 SLC4A7 SLC5A3 SLC66A3 SLC7A6OS SLCO3A1 SLF1 SLF2 SLFN5 SLK SLTM SLU7 SMAD3 SMAD4 SMAD5 SMAD7 SMAP1 SMARCA5 SMARCAD1 SMARCC2 SMARCE1 SMC1A SMC3 SMC4 SMC5 SMCHD1 SMDT1 SMG1 SMG6 SMIM10L1 SMIM14 SMIM20 SMIM26 SMIM30 SNAP29 SNAPC5 SND1 SNF8 SNRNP200 SNRPB SNRPD1 SNRPE SNRPF SNRPG SNU13 SNX1 SNX2 SNX20 SNX3 SNX5 SNX6 SOCS1 SOCS3 SOD1 SOD2 SORL1 SOS1 SOS2 SP1 SP100 SP140 SP140L SP3 SP4 SPAG9 SPART SPATA13 SPCS1 SPCS2 SPCS3 SPEN SPN SPOP SPPL2A SPTAN1 SPTBN1 SPTY2D1 SRFBP1 SRGN SRI SRP19 SRP54 SRP72 SRP9 SRPK1 SRPRA SRPRB SRRM2 SRSF3 SRSF4 SRSF5 SRSF7 SS18L2 SSB SSBP1 SSR1 SSR3 SSR4 ST3GAL1 ST6GAL1 ST8SIA4 STAG1 STAG2 STARD7 STAT1 STAT5A STAT5B STAT6 STAU1 STIM2 STIP1 STK10 STK17A STK26 STK38 STK39 STMN1 STN1 STOM STRN STX16 STX17 STX4 STX8 STXBP3 STYX SUB1 SUCLG1 SUCO SUDS3 SUGT1 SUMO3 SUN2 SUPT16H SUPT4H1 SUPT6H SUSD3 SUZ12 SVIL SYF2 SYNCRIP SYNE1 SYNE2 SYNE3 SYNRG SYS1 SYTL3 TAB2 TACC1 TAF15 TAF7 TANK TAOK1 TAPBP TARDBP TARS1 TASOR TASOR2 TAX1BP1 TBC1D2B TBK1 TBL1XR1 TC2N TCEA1 TCF12 TCF25 TCHP TCP1 TDP2 TECR TENT5C TERF1 TERF2 TERF2IP TES TESPA1 TFAM TFRC TGFB1 TGFBR2 TGIF1 TGOLN2 TGS1 THAP1 THAP12 THAP5 THEM4 THEMIS THOC2 THOC3 THOC7 THRAP3 THUMPD1 TIA1 TIAL1 TIAM1 TIFA TIMM10 TIMM10B TIMMDC1 TIMP1 TIPRL TKT TLE5 TLK1 TLK2 TLN1 TM9SF2 TM9SF3 TMA7 TMBIM4 TMBIM6 TMCO1 TMED10 TMED5 TMED7 TMED9 TMEM106B TMEM116 TMEM120B TMEM123 TMEM131 TMEM14B TMEM14C TMEM154 TMEM160 TMEM167A TMEM170A TMEM181 TMEM208 TMEM223 TMEM259 TMEM33 TMEM35B TMEM43 TMEM50A TMEM50B TMEM59 TMEM63A TMOD3 TMPO TMSB10 TMSB4X TMX1 TMX3 TMX4 TNFAIP3 TNFAIP8 TNFRSF18 TNFRSF1B TNFRSF4 TNFSF10 TNFSF8 TNIK TNKS2 TNPO1 TOB1 TOB2 TOMM20 TOMM5 TOMM6 TOMM7 TOMM70 TOP1 TOP2B TOPBP1 TOR1AIP1 TOR1AIP2 TP53 TP53INP1 TPGS2 TPM3 TPM4 TPP1 TPP2 TPR TPRKB TPT1 TRABD TRADD TRAF3IP3 TRAF5 TRAK2 TRAM1 TRANK1 TRAPPC1 TRAPPC10 TRAPPC4 TRAPPC5 TRAT1 TRERF1 TRIM13 TRIM14 TRIM22 TRIM38 TRIM4 TRIM44 TRIM52 TRIM59 TRIM69 TRIM73 TRIP11 TRIP12 TRMT11 TRMT112 TRMT13 TRNT1 TRPM7 TRRAP TSC22D3 TSHZ2 TSLIG3B TSNAX TSPAN18 TSPO TSPYL1 TSPYL2 TSTD1 TTC1 TTC3 TTC39C TUBB TUBGCP2 TUG1 TULP4 TUT4 TUT7 TWF2 TXK TXLNA TXLNG TXN TXNDC12 TXNDC15 TXNDC17 TXNDC9 TXNIP TXNL1 TXNRD1 TYMP TYW3 U2SURP UBA52 UBALD2 UBAP2L UBC UBE2A UBE2G1 UBE2H UBE2K UBE2L3 UBE2Q1 UBE2Q2 UBE2V1 UBE3A UBE4A UBL3 UBL5 UBP1 UBQLN1 UBR1 UBR2 UBTF UBXN1 UBXN4 UCHL5 UFC1 UFL1 UFM1 UGGT1 UHMK1 UPF1 UPK3BL1 UQCC5 UQCR10 UQCRH URI1 USE1 USF3 USO1 USP1 USP10 USP14 USP16 USP22 USP24 USP25 USP33 USP34 USP46 USP47 USP48 USP7 USP9X USP9Y UTP18 UTP23 UTRN UTS2 UXS1 UXT VAMP2 VAMP5 VAMP8 VBP1 VCF1 VCL VCP VCPIP1 VDAC1 VEZF1 VIM VIRMA VKORC1 VMA21 VPS13C VPS13D VPS26C VPS28 VPS29 VPS36 VPS41 VPS4B VSIR VTA1 VTI1B WAC WAPL WASF2 WASHC2C WASHC3 WDR26 WDR48 WDR82 WDR83OS WHAMM WIPF1 WNK1 WWP1 XIAP XPA XPC XPO1 XRCC5 XRN1 XRN2 YBX1 YIPF5 YME1L1 YPEL3 YPEL5 YTHDC1 YWHAB YWHAE YWHAG YWHAH YWHAQ YWHAZ YY1 ZBED11 ZBTB1 ZBTB11 ZBTB16 ZBTB20 ZBTB24 ZBTB38 ZBTB4 ZBTB44 ZBTB7A ZC3H13 ZC3H15 ZC3H18 ZC3H6 ZCCHC8 ZCCHC9 ZCRB1 ZDHHC20 ZDHHC5 ZFAND5 ZFAND6 ZFC3H1 ZFP36 ZFP36L1 ZFP36L2 ZFP90 ZFP91 ZFR ZFTRAF1 ZFX ZGPAT ZKSCAN1 ZMAT2 ZMYND11 ZNF106 ZNF138 ZNF141 ZNF146 ZNF148 ZNF217 ZNF22 ZNF267 ZNF277 ZNF33A ZNF33B ZNF480 ZNF506 ZNF507 ZNF524 ZNF585A ZNF638 ZNF644 ZNF652 ZNF706 ZNF708 ZNF737 ZNF770 ZNF830 ZNF91 ZNF92 ZNFX1 ZNHIT6 ZYG11B

Column: CTM2-13-e1503-s003.xlsx-Treg_PDDMvsH-Unnamed_0
Caption: and PDDM, we investigated the DEGs for each cell type (Figure 2A and Tables **S3**)  Supporting information  Click here for additional data file
Genes (348): ACTB ACTR2 ADD3 AGGF1 AHNAK AIDA AKAP11 ANKHD1 ANKIB1 ANTKMT APBB1IP APOL6 ARHGDIB ARHGEF18 ARL5A ARL6IP1 ARL6IP5 ARPC1B ATP13A3 ATP2B4 ATP5MC2 ATP6V0C ATP6V0E1 ATP8B2 ATR ATRX ATXN7 ATXN7L3B BACC1 BCL11B BIN1 BOD1L1 BOLA2 BPTF BTF3 BTG1 BTN3A3 C18orf32 C1orf56 CALM1 CASC3 CASP8AP2 CAST CCND2 CD37 CD3D CD3G CD69 CD99 CDV3 CEP350 CERT1 CGAS CHCHD1 CHURC1 CIAO2A CIAO2B CIRBP CLIC1 CLN3 COA8 CORO1A COX16 CRIP1 CSNK1A1 CTCF CXCR4 CYTIP CZIB DDIT4 DDX46 DEK DENND10 DHX36 DIAPH1 DMAC2L DOCK8 DUSP2 DYNLL1 EEF1A1 EEF1G EGLN2 EIF3A EIF4A1 EIF4E3 EIF4EBP2 EIF4G2 EMB ENTPD1 EPSTI1 ERCC5 EVI2A EVL FAM174C FGFR1OP2 FNBP1 FTH1 FXYD5 GABARAP GBP2 GBP4 GBP5 GET3 GIMAP5 GIMAP7 GLS GNG10 GPATCH11 GPS2 H1-2 H1-3 H1-4 H2AC20 H3C4 H4C3 HBB HERPUD1 HEXD HMGN4 HNRNPC HNRNPU HNRNPUL2 HP1BP3 HSP90AA1 HUWE1 ID3 IFI44L IFITM1 IGFLR1 IKBKE IKZF3 IL10RB ILRUN ITGA4 JAK1 JUNB KDM5B KIAA0040 KIF2A KLF13 KLF2 KLF9 KMT2A KRTCAP2 LBH LCP1 LEPROTL1 LIMD2 LIME1 LNPEP LTB LY75 MACF1 MAF MAP3K1 MBD2 MCL1 MED13 MIA3 MICOS10 MICOS13 MIF MORC3 MPHOSPH8 MRPL38 MRPS24 MT-ATP6 MT-ND1 MT-ND2 MT-ND3 MT-ND5 MT-ND6 MTLN MTPN MYCBP2 MYH9 MYL6 NAP1L1 NCBP2AS2 NDUFA13 NDUFA3 NDUFA7 NDUFB3 NDUFB4 NFATC2 NFKBIA NFYB NGRN NIBAN1 NME2 NOL7 NUP42 OAZ1 OSBPL11 OSBPL8 PAFAH1B1 PAG1 PAGR1 PAK2 PALM2AKAP2 PARP14 PCBP1 PFN1 PIK3CG PIK3IP1 PLAAT4 PLCG2 PLSCR3 PNRC2 POLD4 POLR2J3 PPP1R15B PRDM1 PRKACB PRKDC PRORP PSIP1 PSMA2 PSMA5 PSMA6 PSMA7 PSMB10 PSMD9 PTPRC RAB10 RAB4B RAB5IF RAD21 RAD50 RALA RAMAC RANBP2 RAPGEF6 RASGRP1 RAVER1 RBIS RBM27 RBM4 RECQL RESF1 RFX7 RIPOR2 RNASEK RO60 RPL12 RPL13A RPL15 RPL17 RPL22 RPL23 RPL23A RPL26 RPL27 RPL27A RPL28 RPL29 RPL31 RPL32 RPL34 RPL35A RPL36 RPL36A RPL37 RPL37A RPL39 RPL41 RPL6 RPL7 RPP21 RPS11 RPS15A RPS17 RPS18 RPS20 RPS26 RPS27 RPS28 RPS29 RWDD3 S100A4 S1PR1 S1PR4 SAMSN1 SARAF SARNP SEPTIN1 SEPTIN11 SEPTIN2 SEPTIN6 SEPTIN7 SEPTIN9 SERBP1 SETX SF1 SF3A2 SHFL SLC66A3 SLFN5 SMARCE1 SOCS1 SOS1 SPATA13 SPN SPTAN1 SRCAP SRSF3 SRSF5 SYNE2 TAB2 TASOR TASOR2 TLE5 TLN1 TMC6 TMEM167A TMEM35B TMSB4X TNFAIP3 TNFRSF1B TOB2 TOMM6 TOP1 TOP2B TPM3 TPM4 TRAPPC5 TRIM14 TSC22D3 TUG1 TXN TXNIP UBALD2 UBE2V1 USP1 USP9Y UTS2 VAMP2 VAMP8 VCL WBP1 YME1L1 ZFP36 ZFP36L1 ZFP36L2 ZGPAT ZNF217 ZNF585A ZNRD2

Column: CTM2-13-e1503-s003.xlsx-CD56highNK_PDDMvsH-Unnamed_0
Caption: and PDDM, we investigated the DEGs for each cell type (Figure 2A and Tables **S3**)  Supporting information  Click here for additional data file
Genes (215): ACTR2 AHNAK ANKHD1 ANTKMT AP3S1 API5 AREG ARF6 ARHGEF1 ARID5A ATP5ME BACC1 BIN1 BTG1 C1orf56 CALM1 CCDC117 CCND2 CCND3 CD55 CD69 CD7 CFL1 CIAO2B CIRBP CLASP1 CREM CRIP1 CSRNP1 CTSW CX3CR1 CXCR4 CYTIP DCP2 DDIT4 DDX39B DMAC1 DOP1A DUSP1 DUSP2 DYNLL1 EEF1A1 EEF1G EIF1 EIF4A1 EOMES ERCC5 FAM174C FAM177A1 FKBP5 FKBP8 FOS FOSL2 FTH1 FXYD5 GABARAP GAPDH GBP5 GET3 GIMAP1 GIMAP4 GIMAP5 GIMAP6 GIMAP7 GLS GZMA H1-4 H2AC20 H3-3B HBA2 HBB HLA-A HLA-C IER2 IFITM1 IGF2R IKZF3 IL10RB IL2RB IL7R IRS2 ISG20 ITM2A JUNB KIR2DL4 KLF2 KLF9 KLRK1 KMT2A KRTCAP2 LCP1 LEPROTL1 LIMD2 LIME1 LITAF LNPEP LY6E MAFF MAP3K8 MBNL1 MBP METRNL MICOS10 MICOS13 MIF MT-ATP6 MT-CYB MT-ND1 MT-ND3 MT-ND5 MTPN NCBP2AS2 NDUFA13 NFKBIA NIBAN1 NME2 NR4A2 NUP42 PCIF1 PDE4B PER1 PET100 PIK3CG PIK3IP1 PIM3 PLAAT2 PLAAT4 PLAC8 PLEK PLXNC1 PNRC2 POLD4 POLR2J3 PSMA7 PTPRC PWWP3A PYHIN1 RBIS RBM27 RBM38 RESF1 RIPOR2 RNASEK RNF169 RNF213 RO60 RPL12 RPL13A RPL17 RPL23A RPL27 RPL27A RPL28 RPL34 RPL36 RPL37 RPL37A RPL38 RPL39 RPL41 RPS11 RPS15A RPS17 RPS18 RPS20 RPS21 RPS26 RPS27 RPS28 RPS29 RPS3A S100A4 SACS SARAF SEPTIN1 SEPTIN11 SEPTIN2 SEPTIN6 SEPTIN7 SEPTIN9 SF1 SHFL SHKBP1 SLAMF7 SLC1A5 SLFN5 SMAP2 SOCS1 SPATA13 SRGN STK17A SYNE1 SYNE2 SYTL3 TADA3 TAMALIN TASOR TASOR2 TLE1 TLE5 TMEM35B TMSB4X TNFAIP3 TNIK TOMM6 TRAPPC5 TSC22D3 TUBA4A TUG1 TXNIP UBE2V1 UTRN ZFP36 ZFP36L2 ZNF585A

Column: CTM2-13-e1503-s003.xlsx-naiveB_PDDMvsH-Unnamed_0
Caption: and PDDM, we investigated the DEGs for each cell type (Figure 2A and Tables **S3**)  Supporting information  Click here for additional data file
Genes (936): AASDH AASDHPPT ABCB4 ABHD14B ABI1 ABLIM1 ABRACL ACAP2 ACBD3 ACTR2 ACTR3 ADAM10 ADAM28 ADARB1 ADCY7 ADD1 ADSL AFF3 AFTPH AGGF1 AHNAK AHSA1 AKAP9 AMFR ANKHD1 ANKRD26 ANKRD44 ANKRD49 ANTKMT ANXA11 ANXA2 ANXA4 AP3M1 APBB1IP APC APLP2 APOBEC3F APPL1 ARCN1 ARF5 ARGLU1 ARHGAP17 ARHGDIB ARHGEF1 ARHGEF18 ARL11 ARL14EP ARL5A ARL6IP1 ARL6IP5 ARLN ARPC1B ARPC2 ARPC5 ARRDC2 ATAD2B ATF7IP2 ATM ATOSA ATP10D ATP5MC3 ATP5ME ATP6V0C ATP6V0E1 ATR ATRX ATXN7 ATXN7L3B B3GNT2 B4GALT1 BACC1 BACE2 BARD1 BAZ2B BCL11A BCL2L11 BCL6 BCL7A BCLAF1 BDP1 BEX2 BICD2 BIN1 BIRC6 BLK BOD1L1 BPTF BRD1 BRD4 BST2 BTAF1 BTF3 BTG1 C12orf57 C14orf119 C18orf32 C1orf56 C21orf91 CALCOCO2 CALHM6 CALM1 CALR CANX CAPRIN1 CAPZA1 CARD16 CARMIL1 CASP8AP2 CCDC107 CCDC12 CCDC50 CCDC88A CCND3 CCNG2 CCNI CCNL1 CCR6 CCR7 CCT6A CD180 CD24 CD37 CD38 CD3D CD3E CD46 CD48 CD69 CD72 CD74 CD79A CD79B CD83 CDC40 CDC42SE1 CDC42SE2 CDK12 CDK6 CDV3 CELF2 CEMIP2 CEP170 CEP295 CEP350 CERT1 CHCHD1 CHCHD10 CHD2 CHD4 CHD9 CHKB CHML CHORDC1 CHPT1 CHURC1 CIAO1 CIAO2A CIAO2B CIITA CIRBP CLIC1 CLK1 CLTA CMC1 COA8 COBLL1 CORO1C COX16 COX7C COXFA4 CPNE3 CRIP1 CRIPT CSNK1A1 CTSH CTSS CXCR4 CYBB CYSLTR1 CYTIP DCAF7 DDIT4 DDX17 DDX23 DDX39B DDX46 DEGS1 DEK DENND11 DHX36 DIAPH1 DIPK2A DMAC1 DMAC2L DNAJA1 DNAJC10 DNAJC4 DOCK8 DOP1B DPEP2 DPM1 DPM3 DTX3L DUSP1 DUSP6 DYNLL1 EAF2 EEA1 EED EEF1A1 EEF1D EEF1G EEF2 EFCAB14 EFR3A EGLN2 EIF1 EIF2AK3 EIF3A EIF3D EIF3F EIF3H EIF3L EIF4A1 EIF4A2 EIF4G2 EMB EMG1 EMP3 EPSTI1 ERCC5 ERCC6L2 ERVK3-1 ESCO1 ETNK1 EVI2A EVI2B EVL EXOC5 EZR F8A1 FAM107B FAM174C FAM3C FCER2 FCHSD2 FCMR FCRL1 FCRL2 FCRL5 FDPS FEZ2 FKBP2 FKBP5 FKBP8 FMR1 FOXJ3 FOXP1 FRYL FTH1 FXYD5 G3BP1 GABARAP GAPT GCNT1 GGNBP2 GLIPR1 GLO1 GLRX GLS GLYR1 GM2A GNA12 GNA13 GNAS GNB4 GNG10 GNG7 GNL3L GOLGA4 GOLM2 GOPC GPATCH2 GPATCH2L GPR174 GPR18 GPS2 GPSM3 GTF2I H1-10 H1-2 H1-3 H1-4 H2AC20 H2AC6 H3-3A H3-3B H3C4 H4C3 HBB HECTD4 HERPUD1 HEXD HHEX HLA-C HLA-DMB HLA-DPA1 HLA-DPB1 HLA-DQA1 HLA-DRB1 HLA-DRB5 HMGB2 HMGN1 HMGN4 HNRNPA0 HNRNPA2B1 HNRNPA3 HNRNPC HNRNPDL HNRNPH1 HNRNPU HNRNPUL2 HOOK3 HP1BP3 HPS4 HSD17B11 HSP90AA1 HSPA8 HSPE1 HSPH1 HTT HUWE1 HVCN1 ICAM2 ICE1 ID3 IER5 IFI16 IFI30 IFIT5 IFNAR1 IFRD1 IFT57 IGF2R IGFLR1 IKZF1 IKZF3 IL10RB IL32 IL7R ILRUN IPO7 IQGAP1 IQSEC1 IRAG2 IRF4 IRF8 IRS2 ISG15 ISG20 ITGA4 ITGB2 ITM2A ITM2C ITPR1 ITPR2 IVNS1ABP IWS1 JAK2 JCHAIN JMJD1C JUN JUNB JUND JUP KCNG1 KDM5A KDM5B KIAA0040 KLC1 KLF2 KLF9 KLRK1 KMO KMT2A KMT2C KRTCAP2 LACTB LAPTM5 LBH LBR LCP1 LDHB LEMD3 LEPROTL1 LFNG LGALS1 LIMD2 LNPEP LPGAT1 LRPPRC LRRC75A LRRK2 LSM10 LSM7 LSP1 LTB LUC7L2 LUC7L3 LY6E LY75 LYL1 LYSMD2 LYZ LZIC MACF1 MAD1L1 MALT1 MAP3K1 MAP3K2 MAP3K4 MBD2 MBNL1 MCL1 MED1 MED13 MED13L MFAP1 MGME1 MIA3 MICOS10 MICOS13 MIER1 MIF MIS18BP1 MOB1A MORC3 MPEG1 MPHOSPH8 MRPL32 MRPL38 MRPL51 MRPS24 MS4A1 MSL3 MT-CO1 MT-CO2 MT-CO3 MT-CYB MT-ND1 MT-ND2 MT-ND3 MT-ND4 MT-ND4L MT-ND5 MT-ND6 MTG1 MTHFS MTMR10 MTPN MXI1 MYC MYCBP2 MYD88 MYL12A MYL12B MYL6 MYLIP MYO1E MYO9A MYSM1 MZB1 MZT2A N4BP2L2 NAIP NAP1L1 NASP NCBP2AS2 NCK2 NCOA2 NCOA3 NCOR2 NDUFA13 NDUFA3 NDUFA7 NDUFB2 NDUFB3 NFATC2 NFKBIA NFKBID NGRN NIBAN3 NIN NKTR NME2 NME4 NMI NOL7 NOP10 NPHP3 NRBF2 NRDC NSA2 NSD3 NSF NSMCE1 NUCLEOLIN NUDT21 NUFIP2 NUP42 OAZ1 ORAI2 OSBPL11 OSBPL8 P2RY10 PAFAH1B1 PAGR1 PAK2 PALM2AKAP2 PANK3 PAPOLA PARK7 PARP1 PARP14 PARP15 PAX5 PAXBP1 PCDH9 PDCD7 PDE4B PELI1 PFDN6 PHB2 PHF14 PHF21A PHPT1 PIK3AP1 PIK3CG PIK3IP1 PIK3R1 PIM2 PIM3 PKIG PLAAT4 PLAC8 PLCG2 PLD4 PLEK PLEKHA2 PLEKHF2 PMAIP1 PMEPA1 PNPLA2 PNRC2 POLD4 POLR2J3 PPDPF PPP1CA PPP1R14A PPP1R3E PRICKLE1 PRKACB PRP4K PRR14L PRRC2C PSMA2 PSMA4 PSMA5 PSMA6 PSMA7 PSMB10 PSMB8 PSMB9 PSMC6 PSMD9 PSME2 PSME4 PTBP3 PTEN PTMA PTP4A2 PTPN6 PTPRC PTTG1IP PWWP2A PXK PYCARD QKI QRSL1 QTRT2 R3HDM4 RAB10 RAB11FIP1 RAB4B RAB5IF RAB8B RAB9A RABEP1 RAD21 RAD50 RALGPS2 RANBP2 RAP2B RAPGEF6 RASGEF1B RASGRP1 RASSF2 RBIS RBM12 RBM27 RBM3 RBM33 RBM38 RBM4 RBX1 RCC2 RCSD1 RECQL REL RESF1 REST RHOA RHOQ RIC3 RIOK3 RIPOR2 RLIM RNASE6 RNASEH2B RNASEH2C RNASEK RNF169 RNF19A RNF213 RO60 ROCK1 RPAP3 RPL10 RPL12 RPL13A RPL14 RPL15 RPL17 RPL18A RPL21 RPL22 RPL23 RPL23A RPL26 RPL27 RPL27A RPL28 RPL29 RPL3 RPL30 RPL31 RPL32 RPL34 RPL35 RPL35A RPL36 RPL36A RPL37 RPL37A RPL38 RPL39 RPL41 RPL5 RPL7 RPL8 RPL9 RPLP0 RPLP2 RPP21 RPS10 RPS11 RPS12 RPS13 RPS15A RPS16 RPS17 RPS18 RPS19 RPS2 RPS20 RPS21 RPS25 RPS26 RPS27 RPS28 RPS29 RPS3 RPS5 RPS6 RPS9 RPSA RRBP1 RSBN1 RSBN1L RSRC2 RUFY3 RWDD3 RYBP S100A11 S100A4 S100A6 S1PR1 S1PR4 SAMD9 SAMD9L SARAF SARNP SCAF11 SCPEP1 SEL1L3 SELENOH SEPTIN1 SEPTIN2 SEPTIN6 SEPTIN7 SEPTIN9 SERBP1 SERPINB6 SERTAD2 SESN1 SESN3 SETD2 SETX SF1 SF3A2 SGSM3 SH3BGRL3 SHFL SHPRH SIRAL2 SIRT1 SKAP1 SLA SLC15A2 SLC30A7 SLC35F5 SLC60A2 SLC66A2 SLC7A6OS SLF2 SLTM SMAP2 SMARCE1 SMC1A SMC5 SMC6 SMDT1 SMG1 SMIM14 SNRNP25 SNX18 SNX2 SNX6 SOCS1 SOS2 SP1 SP3 SPCS3 SPEN SPIB SPOPL SPTBN1 SQLE SRRM2 SRSF3 SRSF5 SSB STAG3 STAP1 STK17A STK26 STRADB STRN STX16 STX7 SUDS3 SUPT16H SVIP SWAP70 SYK SYNCRIP SYNE2 TAB2 TAF7 TAGAP TAGLN2 TAMALIN TARS3 TASL TASOR TASOR2 TAX1BP1 TBC1D9 TCEA1 TCF25 TCF7 TCL1A TENT5A TENT5C TET2 TFAM TGFB1 TGFBR2 TGIF1 TGOLN2 TGS1 TIA1 TIFA TIMM8B TLE1 TLE4 TLE5 TLN1 TLR10 TMA7 TMBIM4 TMC6 TMED5 TMEM131 TMEM131L TMEM156 TMEM35B TMOD3 TMPO TMSB10 TMSB4X TMT1A TMX3 TNFAIP3 TNFSF10 TNKS2 TOB2 TOMM5 TOMM6 TOP1 TP53INP1 TPM3 TPM4 TPR TPT1 TRANK1 TRAPPC10 TRAPPC5 TRIM13 TRIM38 TRIM44 TRIM52 TRIM73 TRIP12 TSC22D3 TSPAN33 TSPYL2 TTC7A TTN TUBA4A TUG1 TULP4 TUT4 TUT7 TXNIP TZMP1 UBA52 UBALD2 UBC UBE2H UBE2J1 UBE2L3 UBE2V1 UBQLN1 UBR2 UBXN1 UBXN4 UHRF2 USF3 USP1 USP10 USP15 USP24 USP28 USP34 USP53 USP9Y UTRN VAMP2 VAMP8 VAV3 VCL VPREB3 VPS13C VPS4B VPS51 VSIR WAC WDR82 WNK1 YPEL2 YTHDC1 YTHDF3 YWHAB YWHAG YWHAZ YY1 ZBTB11 ZBTB16 ZBTB18 ZBTB20 ZBTB24 ZC3H18 ZCCHC10 ZEB2 ZFC3H1 ZFP36 ZFP36L2 ZFP91 ZFYVE16 ZMYM4 ZNF106 ZNF141 ZNF148 ZNF217 ZNF267 ZNF280D ZNF33A ZNF407 ZNF506 ZNF585A ZNF736 ZNF737 ZNF91 ZNF92 ZNRD2

Column: CTM2-13-e1503-s003.xlsx-switchedmemoryB_PDDMvsH-Unnamed_0
Caption: and PDDM, we investigated the DEGs for each cell type (Figure 2A and Tables **S3**)  Supporting information  Click here for additional data file
Genes (606): ABHD14B ABI1 ACBD3 ACTB ACTR2 AFF3 AFTPH AGGF1 AHNAK AHSA1 AIM2 AKAP13 AMFR ANKHD1 ANTKMT ANXA2 ANXA4 APBB1IP ARF5 ARGLU1 ARHGEF18 ARL14EP ARL5A ARL6IP1 ARL6IP5 ARPC1B ARPC5 ATM ATP2B1 ATP6V0C ATP6V0E1 ATR ATRX ATXN7 ATXN7L3B BACC1 BANK1 BDP1 BIN1 BIRC3 BLK BMI1 BOD1L1 BOLA2 BPTF BRD7 BTF3 BTG1 C18orf32 C1orf56 CALHM6 CALM1 CALR CAPRIN1 CAPZA1 CAST CCDC141 CCDC50 CCDC88A CCND3 CCNL1 CCR7 CD180 CD46 CD48 CD69 CD74 CD79A CD79B CD82 CD83 CDC42EP3 CDK12 CDK14 CDV3 CEMIP2 CEP192 CEP350 CERT1 CFL1 CHCHD1 CHD2 CHKB CHML CHMP2A CHORDC1 CHTF8 CHURC1 CIAO2A CIAO2B CIRBP CLTA CNPY2 CNTRL COA8 CORO1A COTL1 COX16 CPNE5 CRIP1 CRIPT CSGALNACT2 CSNK1A1 CSNK1G3 CUTA CXCR4 CYP51A1 CYSLTR1 CZIB DDIT4 DDX17 DDX39B DDX46 DEK DENND11 DMAC2L DNAJA1 DNAJC10 DOCK8 DOP1B DPYSL2 DUSP1 DYNLL1 EEF1A1 EEF1G EEF2 EFCAB14 EGLN2 EIF2AK3 EIF3F EIF3L EIF4A1 EIF4A2 EIF4G2 EMB EPN1 EPSTI1 ERCC5 ERVK3-1 ETS1 EVI2A EVI2B EVL F8A1 FADS3 FAM107B FAM174C FCHSD2 FCMR FCRL1 FKBP1A FKBP2 FKBP5 FKBP8 FLI1 FNBP1 FOS FOSB FRYL FTH1 FXYD5 G3BP1 GABARAP GAPT GET3 GLRX GLS GNAS GNG10 GNL3L GOLGB1 GPBP1 GPR18 GPS2 GTF2I H1-10 H1-2 H1-3 H1-4 H2AC20 H2AC6 H3-3A H3-3B H3C4 H4C3 HBB HERPUD1 HEXD HHEX HIPK2 HLA-C HLA-DPA1 HLA-DPB1 HLA-DQA2 HLA-DQB1 HLA-DRB5 HLA-E HMGB1 HMGN4 HNRNPA2B1 HNRNPU HNRNPUL2 HOPX HP1BP3 HSP90AA1 HSPH1 ICE1 ICOSLG ID3 IER5 IFI16 IFI30 IGFLR1 IKZF1 IKZF3 IL10RB ILRUN IRAK1 IRF9 ITGA4 ITGB1 ITGB2 ITPR1 ITSN2 JAK1 JMJD1C JPT1 JUN JUNB JUND KAT6A KAT6B KDM4B KDM5B KIAA0040 KLF13 KLF2 KLF9 KLK1 KMT2A KRTCAP2 LAPTM5 LCN10 LCP1 LIMD2 LIME1 LNPEP LPGAT1 LSP1 LTB LY6E LY75 LYPLAL1 MACF1 MALT1 MAP3K1 MAPKAP1 MARCHF7 MARCKS MAT2B MBD2 MBNL1 MBP MCL1 MDP1 MED13L MEGF9 MICOS10 MICOS13 MIER1 MIF MIS18BP1 MOB1A MPHOSPH8 MRFAP1L1 MRPL38 MRPL51 MRPS24 MS4A1 MSMO1 MT-ATP6 MT-CO1 MT-CO3 MT-ND1 MT-ND2 MT-ND3 MT-ND5 MT-ND6 MTHFS MTLN MTPN MTSS1 MYCBP2 MYL12A MYL6 N4BP2L2 NAP1L1 NCBP2AS2 NCF1 NCOA3 NDUFA13 NDUFA3 NDUFA7 NDUFB2 NDUFB8 NFKBIA NGRN NIBAN1 NIBAN3 NIN NKTR NME2 NME4 NMI NOL7 NOP10 NOTCH2 NR4A2 NUDT4 NUFIP2 NUP42 OAZ1 ORAI2 OSBPL10 OSBPL11 OSBPL8 P2RY10 PAFAH1B1 PAG1 PAGR1 PAK2 PALM2AKAP2 PAPOLA PARP1 PAX5 PAXBP1 PCBP1 PDE4B PDK3 PIGBOS1 PIK3CG PIK3IP1 PIK3R1 PLAAT4 PLAC8 PLCG2 PLEK PLEKHA2 PLEKHF2 PLSCR3 PMAIP1 PNPLA2 PNRC2 POLD4 POLR2J3 PPDPF PPIA PPP1R12A PPP2R5C PRDM1 PRDX2 PRKACB PRORP PRP4K PRXL2C PSIP1 PSMA2 PSMA5 PSMA6 PSMA7 PSMB10 PSMB4 PSMB8 PSMB9 PSMD9 PTBP3 PTMA PTP4A1 PTP4A2 PTPRC PWWP3A PYCARD PYHIN1 QRSL1 RAB10 RAB14 RAB4B RAB5IF RABEP1 RABGAP1L RAD21 RAD50 RALGPS2 RAMAC RAPGEF6 RASGRP1 RASGRP3 RBIS RBM27 RBM3 RBM38 RBM4 RECQL RELCH REPIN1 RESF1 REST RFX7 RHOQ RIOK3 RIPOR2 RLIM RNASEK RNF169 RNF213 RNF8 RO60 ROCK1 RPL12 RPL13 RPL13A RPL15 RPL17 RPL18 RPL19 RPL21 RPL23 RPL23A RPL24 RPL26 RPL27 RPL27A RPL28 RPL3 RPL31 RPL34 RPL35 RPL36 RPL36A RPL37 RPL37A RPL39 RPL41 RPL7 RPL7A RPL8 RPL9 RPLP1 RPLP2 RPP21 RPS10 RPS11 RPS14 RPS15A RPS16 RPS17 RPS18 RPS19 RPS2 RPS20 RPS26 RPS27 RPS28 RPS29 RPS6 RPS8 RPS9 RSBN1 RSBN1L RWDD3 S100A4 S100A6 S1PR1 S1PR4 SAMD1 SAMD12 SAMD9L SARNP SCAF11 SCO2 SCRN1 SELENOH SELL SEPTIN1 SEPTIN2 SEPTIN6 SEPTIN7 SEPTIN9 SESN3 SETD2 SETX SF1 SGSM3 SH3BGRL3 SHFL SHPRH SIGLEC6 SLAIN2 SLC2A3 SLC35F5 SLC66A2 SLC66A3 SLC7A6OS SMARCA5 SMARCE1 SMC6 SOCS1 SOD1 SOS1 SP3 SPCS3 SPECC1L SPTAN1 SQLE SRCAP SRP19 SRSF3 SRSF5 SSPN ST6GAL1 STK17B STK26 STRN STX16 STX7 SUDS3 SWAP70 SYNE2 TAB2 TAF7 TAMALIN TARS3 TASOR TASOR2 TCEA1 TCF4 TCL1A TEX9 TFRC TGFBR2 TGOLN2 TLE5 TLN1 TLR10 TLR6 TMC6 TMED5 TMEM154 TMEM35B TMPO TMSB10 TMSB4X TNFAIP8 TOMM5 TOMM6 TOP1 TOP2B TP53INP1 TPM4 TPR TPT1 TRANK1 TRAPPC10 TRAPPC5 TRIM34 TRIM73 TRIP11 TRIP12 TSC22D3 TSTD3P TTN TUG1 TXNDC5 TXNIP UBA52 UBALD2 UBC UBE2J1 UBE2L3 UBE2V1 UBQLN1 UQCC5 USP24 USP7 VAMP2 VCL VPS13C VPS4B WDR82 XPO1 YWHAB ZBTB20 ZFAND6 ZFP36 ZFP36L2 ZFP91 ZGPAT ZNF141 ZNF217 ZNF280D ZNF33A ZNF585A ZNF638 ZNF737 ZNF860 ZNRD2
